Paper: PMC11196597
Gene lists read by software from the paper's tables and supplementary files (Rummagene). Names were converted to human gene symbols, whatever the organism studied; row order is not kept.

Column: 41419_2024_6844_MOESM1_ESM.pdf-0-Unnamed_2
Genes (23): NPM1, RPLP2, PARP1, MYH10, NUCLEOLIN, MYL12B, MYO6, RPS3A, HSPA8, DDX5, KRT1, SRRM2, RPL3, KRT2, UBE3B, ACTG1, KRT9, MYH14, HNRNPM, KRT10, MYH9, BCLAF1, IMMT

Column: 41419_2024_6844_MOESM1_ESM.pdf-1-MYBBP1A
Genes (5): HSP90AB1, IGF2BP1, THRAP3, HNRNPA1, PABPC1

Column: 41419_2024_6844_MOESM1_ESM.pdf-1-Unnamed_0
Genes (21): H2BC12, DDX17, DHX9, RPS3, MYO1D, RRBP1, H4C1, ACIN1, PHF6, SRRM1, ACTC1, DDX3X, H2BC11, RPL9, RPL6, RPS14, RPLP0, DDX21, GNL3, RPS17, NSUN2

Column: 41419_2024_6844_MOESM1_ESM.pdf-3-HSPD1
Genes (24): YBX1, KPNB1, RPS15A, DHX30, HNRNPU, HSP90AA1, G3BP2, GTPBP4, IRS4, RPS2, RPS18, HNRNPA2B1, RPL37A, SRSF1, U2AF2, EPAS1, RPL22L1, PUF60, SRSF4, FXR2, RPL17, RBM39, NOP56, GSN

Column: 41419_2024_6844_MOESM1_ESM.pdf-4-HNRNPA3
Genes (24): DOCK7, SRSF6, RPL13A, NIFK, RPL24, RPS8, RPS13, NAT10, FXR1, G3BP1, HNRNPF, MYO5A, RPL38, ELAVL1, PABPC4, RPL26, RPL15, SLC25A3, EIF5B, SART1, RSL1D1, HNRNPC, RPL4, NOP58

Column: 41419_2024_6844_MOESM1_ESM.pdf-5-H1-4
Genes (26): AMOT, ABCF2, CAPRIN1, H1-3, RPL23A, RPL27, CKMT1A, RPL10, H1-2, ILF2, CHTOP, RPL7, RPS24, ATAD3B, TOP2A, RPS16, SRSF5, SRSF7, SAP18, DDX1, RPL26L1, TRA2B, CDC5L, HNRNPH1, EMD, RPL19

Column: 41419_2024_6844_MOESM1_ESM.pdf-6-RPSA
Genes (24): TPM3, KRT14, SRPK1, RPS23, EEF2, YWHAE, RPS11, TOP2B, UBA52, SRSF10, RPS25, RBM14, CAD, LUC7L2, ATP5F1C, TSR1, KRT5, IGF2BP3, RPL8, RPS19, RPL11, DNAJA1, BANF1, EEF1A1

Column: 41419_2024_6844_MOESM1_ESM.pdf-7-RRS1
Genes (25): SLC25A11, PTBP1, TUBB, FMR1, RPS15, C1orf35, GNL2, YWHAQ, AP2B1, BRIX1, RPL28, GNL3L, TRA2A, MSH6, GPATCH4, HNRNPK, LYAR, MGST3, BEND3, RFC4, TPM4, SERBP1, MCM7, RPS20, WDR6

Column: 41419_2024_6844_MOESM1_ESM.pdf-10-RBM8A
Genes (22): RPL27A, DDX27, VDAC2, RPL22, DDX52, LUC7L, SRSF9, UQCRC2, RPS27, SSRP1, DNAJC21, HNRNPL, ATXN2L, H2AC4, RBM15, COPA, RRP1B, CHLSN, MATR3, CSNK1A1, FAU, SCAF8

Column: 41419_2024_6844_MOESM1_ESM.pdf-11-ACTR2
Genes (23): CSE1L, CENPV, DNAJA2, SFPQ, PRRC2C, IPO9, GCN1, PNN, SNRPD2, CALM1, MTDH, NOC4L, SUPT16H, ERH, SLC25A5, RPL32, XRN2, MAGED1, NPM3, ZC3HAV1, EBNA1BP2, SF3B3, KDELR1

Column: 41419_2024_6844_MOESM1_ESM.pdf-12-H1-10
Genes (23): ZC3H18, SRSF8, GARS1, ALB, RPS5, HRNR, STOML2, MYO1B, XRCC5, RBM25, NUMA1, EXOSC6, USP10, GTPBP10, AP2A1, PRMT1, IPO4, ARPC4, ABCD3, RAB1A, LUC7L3, SRP9, RPS26

Column: 41419_2024_6844_MOESM1_ESM.pdf-13-SRSF3
Genes (24): NOP9, VTN, ASNS, GRWD1, NOP53, VCP, MRPL14, EIF4A3, NAP1L1, RPL35, ATP5PB, ATP5MF, EXOSC7, IPO7, LSM5, FASN, PES1, MRPS26, POLDIP3, CHD1L, RPS28, PSMC5, MTREX, DDX50

Column: 41419_2024_6844_MOESM1_ESM.pdf-14-RFC1
Genes (22): TCP1, SRM, LDHB, PRPS1, DKC1, MRPS27, PNKP, PCNA, LSM12, ILF3, ATP5PO, CFL1, ACSL3, CDK12, TXN, MIB1, KIF7, SNRPD3, TECR, CCT5, CLTC, ZC3H11A

Column: 41419_2024_6844_MOESM1_ESM.pdf-15-MPP5
Genes (23): ARF3, TTC27, DDX24, RRP12, IPO5, PELO, EHD4, MRTO4, SEC61B, NKRF, RPL37, DAP3, NGDN, C8orf33, GLYR1, RPF2, CAND1, DDX18, WDR33, NTPCR, ARPC1B, PELP1, CEP170

Column: 41419_2024_6844_MOESM1_ESM.pdf-16-TAMM41
Genes (24): TBL3, NVL, YBX3, MRPS9, AFG2A, EXOSC10, COPB1, HSPA9, ARF4, TEX10, THOC6, APRT, AP2S1, PCBP2, HNRNPR, DDX56, DRG1, CAPZA1, CCT8, DHX57, RAN, FBXO30, NOL6, HNRNPD

Column: 41419_2024_6844_MOESM1_ESM.pdf-17-EXOSC3
Genes (25): ZNF281, MAP7D1, MARK2, DCD, OSBPL8, SF3B5, DHX36, PRPF6, ELOA, IARS1, MTO1, RPL36A, AIFM1, CYC1, XRCC1, NUSAP1, XPOT, CPNE7, XPO1, NOLC1, PRDX2, EPRS1, THOC2, CSTF3, RPL31

Column: 41419_2024_6844_MOESM1_ESM.pdf-18-RPL34
Genes (25): PAXBP1, MRPS14, SQSTM1, DDX54, FIP1L1, MYO1E, ADAR, EIF4G1, NOM1, BAG2, RPL35A, PCM1, ARPC1A, H2AZ1, SLC1A5, PRP4K, FHIP1B, C19orf53, RPL39, DHX29, EXOSC9, TMCO1, COIL, FAM199X, WDR36

Column: 41419_2024_6844_MOESM1_ESM.pdf-19-NOL7
Genes (23): GTF3C1, GEMIN4, TMEM97, SCD, NOC3L, SH2D3C, BAZ1A, CCDC59, MRPS12, MT-CO2, SMN1, WDR18, IFRD2, MKI67, ASCC2, BMS1, SPATS2, TUBGCP2, CBX5, ATP5MG, EIF3B, H3C1, RARS1

Column: 41419_2024_6844_MOESM1_ESM.pdf-20-LAS1L
Genes (26): SPTBN2, TOM1, HEATR3, EIF3D, XRCC6, GEMIN7, C11orf98, NUDT16L1, MPRIP, TMEM33, RFC5, MRPS23, EXOSC2, DCAF7, HDAC2, ARGLU1, PCBP1, NOP16, HNRNPDL, PAWR, DSG2, ANK2, PRPF40A, MICOS13, FTH1, DDX28

Column: 41419_2024_6844_MOESM1_ESM.pdf-21-ATXN10
Genes (23): MRTFB, PHGDH, NXF1, TFB1M, SRSF11, HIGD2A, RFC3, KPNA1, SSBP1, SF3B6, RPS21, H3-7, MRPS22, AK6, RAB9A, YTHDC2, FLNC, SF3A3, HADHA, MRPS34, PHACTR1, CTNND1, BOP1

Column: 41419_2024_6844_MOESM1_ESM.pdf-23-MORF4L2
Genes (23): PSMD14, GJA1, NUP93, ACAD9, PRMT3, POLB, LMNB1, ZNF593, OAT, RPP38, LRRC59, TADA1, MMS19, EIF4A1, VDAC3, WDR3, DDB1, RACK1, EPB41L4B, DNAJC9, PDCD2L, SRPK2, FTSJ3

Column: 41419_2024_6844_MOESM1_ESM.pdf-24-EIF2B5
Genes (13): KIF14, ARPC3, SNRNP40, DNAJC13, UPF2, NOP14, TFIP11, PPP1R42, RUFY2, HSD17B12, NLRC3, KIF18A, UPF1
